Paper: PMC8317831
Source: Rummagene, which extracts columns of genes from supplementary tables. Genes are given as human symbols even where the study used another organism, and not in the table's order.

Column: mmc3.xlsx-Supplementary_Table_1-Unnamed_2
Genes (87): C4BPA TTR S100A9 CFI JUP APOE APOB HP PKP1 DCD HPX C3 APOD C8G APOA1 SERPINA1 ITIH2 A1BG SERPINF1 APOM ORM2 HRG SERPINC1 GC APCS AFM ACTB LRP1 PON1 IGLL5 SERPINA3 LRRC15 SAA1 FN1 ITIH4 PCBP1 CFH NCOA4 CLEC3B C4A C9 APOL1 H4C1 CRP CP HBB DSP H1-3 AGT H2AC4 F2 ORM1 TF GSN VTN ALB ATRN APOC3 A2M AZGP1 CFB ITIH3 SAA4 CLU SERPING1 SELENOP SERPINA6 C1QC ITIH1 C5 SERPIND1 HBA1 RPSA SERPINA4 SERPINF2 PLG PPBP FBLN1 C1S AHSG CPN2 LRG1 KNG1 ADAM22 RBP4 PROS1 APOA4
